Paper: PMC13385439
Gene lists read by software from the paper's tables and supplementary files (Rummagene). Names were converted to human gene symbols, whatever the organism studied; row order is not kept.

Column: mmc8.xlsx-Sheet1-Unnamed_8
Genes (2293): GEMIN7, MTCH2, CRYGN, BUD31, CELF1, MCM7, RPS25, NOTUM, RPS5, TRIM65, GRIK5, RNF14, CERS5, KBTBD4, DPAGT1, HCFC1R1, METRN, ETF1, DHX30, STAT2, SERPING1, NABP2, RFXANK, IZUMO1, PPP1R1B, FCGRT, USP20, C19orf67, VAT1, FEM1A, DNAJA3, LRSAM1, TMEM145, FRMD8, PRR19, FLT1, COX14, CRTC1, FARSA, AP1S1, TAB1, STIP1, CAPG, GRIN3B, PIF1, SEMA4A, LDHD, TXN2, CPNE7, CEMP1, ACP2, GADD45GIP1, FASTK, MIP, NHERF2, EPS8L1, CFAP157, MYO18A, CORT, IDH3G, PHF5A, KDF1, HDGFL2, MPG, DAZAP1, NPB, NPRL3, POLR3H, SGSM3, RTN2, PTPMT1, NMUR1, SULT2B1, SPAG7, ERI1, CKM, DNM1, TSC2, GARIN1B, MPI, ATG4D, KCTD13, ZNF747, DOLPP1, FERMT3, EPS8L2, STARD3, BRSK1, MINDY1, YPEL4, CPT1C, ANKRD40, GPR176, MMRN2, CLDN6, SWI5, PYGM, TMEM79, ATG2A, EIF4EBP1, SET, MUC17, SPN, EDC3, ADA2, PSMB5, RAB2B, FSTL3, PPP1R14D, COPZ2, EIF4H, PDLIM2, R3HDM4, CARD9, MYMX, TBX6, TSKS, INPP5K, UBA7, RBM5, ARL2, MARCKSL1, TSACC, ZNF526, CDK18, FKBP5, MYC, PFN1, VAMP1, NUAK2, CHMP1A, ETV2, DNAJC4, DPP3, RASSF1, SLC25A10, ZNF414, FBXO42, CCDC187, CDC34, SYMPK, RCE1, NOP58, ACBD4, HAPLN2, PRDX1, TRMT61A, LRRC10B, RAVER1, NR1D1, NMT1, MRPL4, UBXN6, H2AX, ZDHHC16, RPLP2, FNBP1, PRR5-ARHGAP8, EIF4B, ACOT8, ERBB2, CKMT1A, ESRP1, ST6GALNAC6, VPS4A, SREBF1, PDZD4, WDR73, C5orf24, IQGAP3, CNFN, CD4, TBX21, PIDD1, CSF3, ACRBP, MIDN, TRAPPC6A, TSPAN10, MTX1, TBC1D10B, GLOD4, VRTN, HDGF, MSL1, GATC, CHRNE, USP9X, PNPO, TRAFD1, NFIX, LEFTY1, DPEP1, SLC39A13, CPSF7, MST1, MFN2, MUS81, ZBTB42, CRTC2, SPMIP1, NIBAN3, STAT6, SH3BP1, SNX33, SEC24A, TRIM56, CRLF1, TIMM29, RPS28, GPATCH11, CCDC28B, ILF2, VPS72, HYAL1, CRELD1, PDIA2, CERCAM, TM6SF2, LAMTOR4, RFX5, CNPY3-GNMT, RPS11, TMEM151A, SYNGR4, BRAP, C1QL1, SNAPC4, ABCA3, HAUS1, MXD3, CSDC2, MRPL38, MOB4, SLC48A1, NR2C2AP, GATD1, C15orf62, SYAP1, KRI1, HNRNPA1, EIF3I, SLC9A1, IP6K1, PPP1R14B, FAM76A, UBE2S, IL11, DDX23, PLOD1, FLT3LG, DNAAF8, L1CAM, GPR4, POFUT4, IL17RC, CA14, CAMK1, KLC3, CFL1, HDAC1, SPTAN1, EIF4A1, RBM14-RBM4, FNBP4, CCDC163, LRFN4, DERPC, SLC30A3, APEH, PSEN1, PPM1J, LGALS2, FKBP10, PMEL, BBC3, PMM1, ATP5F1B, FUT2, CHCHD1, RND1, DOLK, MZF1, ASS1, RAPGEF3, NOB1, GCN1, COPZ1, UFSP1, ARPC5L, UPK2, EVPL, EIF2AK4, SESN2, ANTKMT, KIF2C, SNRNP25, EDC4, PTMA, TLCD3B, RNF123, PKN3, FGFR3, ELK4, GCGR, AGPAT2, PLEKHO2, ADSL, ING4, SNAPIN, DISP2, ERP29, NAPA, PPP6R1, CISD3, ATP5PD, INPP5E, HIRIP3, NQO2, ATXN2, SNX22, PTRH1, GET3, RANBP10, UBXN1, SYT7, PYCR1, AP1M2, THTPA, GFOD2, CXXC5, MLF2, UBR5, TMEM80, COL8A2, ARHGEF19, GPR137, GP1BA, TUBB2A, CACNG6, HDAC5, AKR1A1, TTLL3, GUCA1A, SSR2, PRR35, DAND5, INHBC, RPL19, TBC1D17, NSD1, EMC3, CDC42SE1, KMT5C, RPS3, TWF2, TMEM143, ECSCR, RNPS1, SPAG5, FKBP8, WDR4, MCHR1, VGF, CA5B, SF3A3, LRRN4CL, RAB26, LMNA, OLFML2A, PMF1, MVD, SAXO4, ITPKA, GJC1, NOSIP, CLDN15, JADE2, ANKRD52, CLDN9, ERCC1, USP7, PDE4C, NEUROD2, PCNX3, GRK2, ZFPL1, CA11, CSNK1A1, PRRT3, TRIB3, ANKFY1, PSMD3, CHRNA9, IGDCC4, MCRIP1, SHMT2, ELAVL1, PPP1R14A, KLHDC8A, NAGLU, C19orf33, EFNA3, IER3, CDC25B, LIMK1, TYK2, RFC2, TIMM10, EMILIN1, LBHD1, SOX15, LMAN1L, PKLR, CIAO3, TCAP, DNASE1L2, IP6K3, EFNA2, TMEM219, BUB1B-PAK6, ZNF205, SYNPO2L, PIGQ, ABCA7, NPPB, CGREF1, FPGS, C14orf119, PIEZO1, RAB34, ZNF324, ENSA, MEIS3, GIPR, HMGN2, ACO2, C12orf57, HROB, TKT, NOTCH1, NXPH4, ALDH2, MADD, BORCS6, ADSS1, ASPHD1, SUGP2, ZNF574, YWHAG, TAOK2, HAPLN4, BTBD2, NAA10, ZFP36, CRAT, METTL26, MRPL24, DDX17, TMEM160, DGKA, HMOX1, SCAP, INO80E, BICRA, UFC1, NXF1, EIF2AK2, EXOSC2, CSNK1G1, SETD1A, CD320, TAFA3, HBA2, LIN7C, CACNA2D2, PEX19, SDHAF2, PLEKHA4, FLOT2, PDIA3, ACTN4, CDC42BPG, PRUNE1, PIANP, LMTK3, TIMELESS, SMARCC1, SPI1, CLIP2, SLC7A8, HOOK2, FANCA, GRHPR, KCNK4, MACROD1, WEE1, PLPPR3, MEF2D, SENP3, BBS1, ZNF276, LCN8, ZC3H7B, SYVN1, LSM4, ZNF541, RCOR2, ENTR1, KHDRBS1, UBTD1, ASIC3, SLC16A5, NPAS1, ZNF837, TMEM221, TTC9C, ATP6AP1, KHK, TMEM115, ESPN, CLPTM1, CCDC9, AJUBA, RBBP4, TMEM190, TNFSF12, BORCS8-MEF2B, PAGR1, C19orf38, NUP85, C14orf93, PPP6C, IFT22, LTBP3, ALDOC, TMEM250, MYDGF, SNX21, HBA1, COG4, SYCE2, NME6, ST6GALNAC4, CEBPE, TTC36, GEMIN8, DYNLL1, LGALS1, EPCAM, SPRYD3, RTBDN, DNAAF3, ADAMTSL4, BSN, HAUS4, NCAN, CATSPERG, MORN3, DDX46, SLC38A3, ARID3A, SPMIP11, SRM, UNC13D, YPEL3, SP7, SLC25A25, USP21, SIVA1, HYOU1, RPL6, BAD, MYADML2, PI4KB, PSD, EHBP1L1, DNAJC7, NFKBIE, ITGB7, MMS19, PRPF31, PTGES2, PTMS, GMEB1, CEP290, RPUSD3, MLN, GCAT, NHLRC4, AP5S1, BUB1B, DPM3, ECI1, FNDC5, CBARP, HEXIM2, IQCC, COX8A, HEMK1, ZNF592, DELE1, CYBA, GOT1L1, FAM187A, CLYBL, APOC2, ANKS3, NUP188, ERVH48-1, GAMT, CTSW, SYT12, DFFA, FBXW12, TLCD1, SCNN1A, ASF1B, B4GALT3, ZNF500, ZNF132, SCAF1, QPRT, CIC, CHST12, MSTO1, GGA1, ZNF324B, TCF23, PANO1, ELL3, CD164L2, TMUB1, CDH24, RUNDC3A, GNAT1, BLTP2, PRRG2, ZG16, MMP19, STING1, RBM39, ZNF584, MRPL49, BLOC1S3, KNSTRN, CRYBA1, HPS6, LIME1, ARPC4, TBC1D20, HMOX2, HPRT1, SEMA3F, FLVCR1, CNPY2, HYAL3, ELP5, KTI12, SLC37A4, TRAIP, RBM47, LRRC37B, DHDDS, POLD4, SEPTIN1, GPR3, ACAP1, NICN1, FAM124A, TMEM198, TRIM71, SMIM33, TENT5B, ZMYND10, EML3, PDE4A, PLIN4, PPOX, LRRC23, IL32, CDK9, PRSS57, METTL3, KANK3, IMP3, YBX2, GPR162, TCF25, PCYT2, PPP1R8, BRME1, LRRC46, CCDC87, SLC23A1, SLX1A, PTGES3, STX10, FGD4, MRPL12, OVOL1, RNF24, SDE2, CUL7, TEF, TWNK, GRIPAP1, RNF4, MED25, BBLN, IFT46, TREX1, CDC42EP1, CNP, MISP3, SYNGR1, GARIN5B, CACNG8, VPS9D1, SRP14, USHBP1, ZNF408, GDF11, DPF2, AKT1S1, ALDOA, UTP4, NDUFS8, MPV17, CAVIN1, FGF2, ARMC6, ARHGAP35, TSPAN4, SHISA5, MAVS, IL17RE, DCTPP1, ZIC5, BRF2, PRR12, SRPK3, ZC3H4, CCT3, COQ10A, LRRC8A, TTC16, BEST4, TNIP2, DHRS13, MCRIP2, NPPA, RPL23A, SPATA33, GRWD1, SLC29A1, TNS2, NMRAL1, TSNAXIP1, MRPS21, FAM89B, HBQ1, MPV17L2, NCSTN, E4F1, AP3D1, ISYNA1, BCAT2, AGAP5, PCDH12, CPLANE2, MRPL11, SYNGR3, GNG3, PLCD3, SH2D3C, ABCG4, POU2F2, MPND, ADRB3, PSMC3, H3-3A, SHISA4, PGLS, UBQLN4, B3GAT3, RAB42, NEURL2, KCNJ14, APOE, PANK2, SMTNL1, RGS11, ZPBP2, IFI35, ANKRD54, BCAN, TRIAP1, GPR107, WIPF2, PLA2G1B, ARMC12, ROMO1, DDX19A, POU5F1B, TALDO1, KPNB1, EFCAB10, RCC1, RHOC, NBEAL2, MRPL34, EHD2, DCAF8, DMC1, FAM171A2, ORAI3, ZNF687, TRIM46, PMPCA, B3GNT7, RBM14, NACC1, MYG1, IFI6, GPATCH4, SPEGNB, SPRYD4, BNIPL, MGRN1, ARHGAP8, SEZ6, NMNAT1, FXR2, SEC11A, ZNF589, IRF3, TMEM52, HBZ, FBF1, ANGPTL4, RANGRF, CRYBB1, CSK, THRA, SLC50A1, COMP, DMWD, GLS2, PAN2, LSM10, MTHFR, PPP2R5D, PODXL, MAU2, GGN, SAE1, SPRY4, KMT2A, PGAP3, IL23A, EGFL7, DLL4, PCBP2, STAR, SSC4D, SPOCD1, SLC16A1, STUB1, MYO1C, FAM219B, VPS18, COXFA4L2, NPIPB13, ZNRD2, PGGHG, BTBD19, CSPG5, MRPS7, S100PBP, ACTR1A, TRIM47, BST2, FOSB, ARHGAP4, HMCN2, GGA3, LAMTOR2, ADAT3, RXFP4, ILF3, PITX3, ZBTB46, CKMT1B, MED29, ZNF398, ZC3H10, CHID1, AP1S2, ZNF683, KIAA2013, TIPE1, PODNL1, PHACTR4, CHAF1A, COPG1, TMEM216, YY1, VHLL, CYP1A2, POLR2G, DNASE1L1, AMT, CLDN7, UBE2G1, ENO3, PAK6, CSAD, ECM1, SLC27A1, PTPN6, UBE2L6, SKIDA1, ASH2L, OCEL1, ORMDL3, ZNF335, PSMB3, ENDOG, PHF21B, HCN2, CAPN15, RRP36, CDK12, KLHL10, SDF2, FGR, LLGL1, SYT5, TMEM223, CCDC9B, CTU2, ADIRF, MEF2B, DOC2A, RPRD2, EEF1G, GLI1, ZNF771, NTN5, TIPE2, ZNHIT2, CATSPERZ, SEC16A, MLST8, ATPAF2, KEAP1, PPIB, GPATCH3, MEIOSIN, MON1A, REX1BD, RPS16, SOX12, TUSC2, TRPT1, HSPB1, ALDH3B1, EXOC3L2, MEGF8, STAP2, RGS14, CRK, ITPR3, SEPHS2, NDUFS7, REEP2, ULK3, SPMIP3, TOR2A, THBS3, UQCC3, CXCR5, PRMT1, TSSK3, SLC25A22, JPT1, NPRL2, CTC1, ADGRL1, DNMT3B, COPA, DDX6, PGP, PPP1R15B, CDC42EP2, GNB3, LMAN2, FCN3, HSPE1-MOB4, TMA7, MAPKAPK3, CENPS, CHKA, SUOX, RNF41, TNFSF13, CTSA, ZDHHC12, RHBDL1, TMEM234, TMEM106A, MISP, ZNF598, PA2G4, SPP1, ACADVL, UBTF, PTGER1, RNH1, RPEL1, KLHL11, SH3GLB2, KRTCAP2, SLC27A3, EFTUD2, SRRT, IKZF3, SRSF9, FAM229A, SACK1E, SERPINB9, SLC26A6, GBF1, GATAD2B, RNF166, GSDMA, PSMD8, VIRMA, DEDD2, LRP1, KIF22, PGPEP1, LY6G6D, DIPK1B, PRKCG, COPS6, PNKP, RAB40C, MYOZ1, MUC1, SUPT5H, RHOT1, PYCR2, TCTA, SWAP70, CUEDC2, PTOV1, ZIC2, ZSWIM8, MYADM, MAP4K1, RIN1, IFITM5, SUGP1, UCN2, FBXL18, SPC24, SLC2A8, MRM3, VEGFB, MEN1, CHTF18, NDUFV3, ZSCAN2, MLLT11, TREH, BCL9L, C5AR2, NTHL1, S1PR2, DGKZ, LCN2, TFPT, KCNK7, INAFM1, PFDN5, CRYBA4, NOL12, L3MBTL2, SYNC, RELB, ATRAID, MST1R, KIAA2012, C1orf54, EMP3, EIF5A, SEMA6C, HINFP, SIGIRR, CD68, GPS2, TMOD4, MAJIN, NDUFA7, KPNA6, CCDC107, CENPS-CORT, HYAL2, GABARAP, SMG5, CATSPERH, LRRC3C, ANXA9, GNAI2, CARM1, MEA1, TSLIG3C, STX4, PLEKHG5, TADA3, EPHX1, GTF2IRD1, UPF1, CRACR2B, TFE3, TAF6L, MED1, CLK3, TOB2, MORN4, EFEMP2, DMPK, SP6, DHX34, CCNF, TULP1, MAP3K11, KIF18B, NAALADL1, ZNF740, ZNRF1, LAT2, RUSC1, CLASRP, TRPV2, GPX1, DCAF15, MIIP, DNASE2, SAR1B, CCDC137, JUND, UBA52, ZNHIT1, PEX6, SLC45A3, GALR3, LSMEM2, ICAM3, FAM222B, TNFAIP8L2-SCNM1, UBN1, SH3GL1, MFSD2B, LYL1, PROCA1, COL1A1, SLC5A6, ZSCAN10, MKNK2, OTUB1, KDELR3, ARCN1, ABHD1, BABAM1, FDX2, CD151, FLAD1, OLFML3, SNX15, ZNF446, F12, GMPPA, TCF7L1, COLGALT1, ID1, STAC2, BMPR1A, DDX39A, MVP, SIRT4, GDI1, VPREB3, C11orf98, JTB, SCAMP3, MIF4GD, YIPF2, POLR2E, NOXO1, NFKB2, WDR74, FAM234A, TBC1D13, PEDS1-UBE2V1, ZFP1, MAST1, BORCS8, HSD3B7, CAMK2G, LDLR, RND2, PPL, PELI3, GDPD5, MMP25, MEX3A, PHGR1, KCNK6, TESK2, RYR1, NBR1, UBB, NUDT22, MDC1, UNK, RARG, NXNL1, OGG1, NR2F6, LIN28A, METTL2B, PFN3, ARID3B, PLXNB1, WDCP, SLC25A35, SLC35B2, TEN1, UBALD1, ANKRD63, HECTD4, PLOD3, PTBP1, PHYHD1, COX6A1, TOE1, GPR179, C2orf42, EHD1, RANGAP1, ERBB3, C10orf95, POLR1G, TICAM1, GSDMB, CSNK2A1, NHLH1, ATP5F1D, GPS1, NEURL4, STRN, TAF6, NAXE, INF2, SYT11, RBM6, AP2A1, ALAS1, MAFG, SEZ6L2, MED18, ANKDD1A, BSDC1, GAPDH, TMUB2, NANOS3, MYL11, ASH1L, CDC25A, ELP6, SLC4A2, SRCIN1, SERINC5, ARPC1B, NAB2, PGD, PAWR, DAGLA, TRIM8, ODAD4, PDXP, EGR1, SLC2A4RG, PIP5KL1, MRPL51, AGTRAP, CALU, GCDH, MAP7D1, ZBTB5, CTDNEP1, TM7SF2, MOGAT3, DUS1L, ZNF48, DDX41, MAP3K12, NKIRAS2, CDK5, ARHGEF39, SPG21, TPM1, PCGF3, EEIG1, SCYL1, LITAFD, FAM25A, IGFBP6, SPATA2L, RFNG, LEMD2, SBNO2, CDHR4, GMCL2, ADAM15, ACOX1, MAMSTR, PIK3C2B, DRC2, CLCN6, OXLD1, WDR90, AP5B1, EFNA1, PTCRA, TAF8, LUC7L, LHX3, DPP8, SPINK8, ZNF79, AURKB, ECHS1, TNFRSF12A, COASY, H3-3B, PGAP6, TRMT112, MTSS2, GPHA2, ATXN7L3, TARS2, PLVAP, PDAP1, MAD2L1BP, CDIPT, MPDU1, SAT2, CPLX3, SLC60A1, RASIP1, PLPP5, TNFSF12-TNFSF13, TRIP6, CDK3, SPDYC, TRAPPC14, HMBS, RASGRP4, ZBTB45, SLC2A4, GHRH, CCDC194, TMEM238, CDT1, CACNB3, FMNL1, KCTD11, SPIRE2, IFITM3, JUP, DRC3, FOXRED1, RSKR, SRP68, WBP2, SPACA4, SLC25A16, FIMP1, C20orf203, PSMB11, ALYREF, GRPR, CENPX, ITGAL, SLC39A1, TRIM54, LETM1, IL27RA, TNNT1, CORO7-PAM16, DCAKD, CDCA5, CERS1, CC2D1A, MANBAL, USP5, ENKD1, HGS, HSPBP1, LRRC45, ZRSR2, MUC12, LCK, ARHGDIA, ENDOU, INKA1, TEX44, MUC3A, ARL4D, TMEM95, ESRRA, FDPS, TRAF4, COG8, ACLY, STK11, GPN2, UCN, ZNF143, ICAM1, LYSMD1, S100G, FAXDC2, WDR24, TCF15, JAGN1, FANCD2, BOLA2B, PWWP3A, APH1A, SARNP, CENPT, LOC107987457, TMX2, RAB24, PALM, PCIF1, SF3B3, ERAL1, THOC6, MED24, GMPPB, NPLOC4, HAS3, PYM1, SCAMP4, DCXR, RAB11B, HOMER3, GLE1, YY1AP1, DAP3, PLK3, PPIP5K1, CERS4, SULT1A3, GIP, SLC25A19, ZBTB3, TMEM259, DDX49, MYL6, IZUMO4, GDF15, ATP1A4, TRNP1, UBE4B, PLCB2, DNLZ, NPAS4, ATN1, RAD23A, FKBP2, IPO7, RAB3A, TMEM138, TEDC2, ECH1, FBXL15, IVD, CANX, CS, RCN3, ACTB, KXD1, CHMP2A, PPM1M, TMEM86B, TOX4, TBC1D24, QTRT1, IFRD2, BRCA1, RPL27, FOXR1, RNF225, GYG2, PNPLA2, RPL28, NAA25, INAFM2, PRKACA, NVL, NRSN2, RAB5B, SLC2A11, SIRT7, FAAP100, BRMS1, NUDT16L1, NDUFS2, NES, RAB19, MRTFA, MARK4, DLL3, PPP1R37, BAG4, PHF23, ZFYVE19, TGIF2-RAB5IF, MCM5, MAP4, ATP5MF, NOP2, PDIA4, HSP90AB1, C6orf132, TNPO2, METTL25B, DENND4B, GPR84, MVB12A, KLF1, MGAT3, ARPC4-TTLL3, PRR15L, MSI1, CSNK1E, MAPKAPK5, NIBAN2, ASIC4, ARHGAP45, MRPL28, ATP6V0C, ZBTB8A, GRIFIN, ATP1A2, STK40, RBM4B, DRG2, LRRC75A, KYAT1, DEGS1, ASPSCR1, C17orf75, ST3GAL2, GDPD3, F2, ANO9, CALR3, SERPINF1, LRG1, LEFTY2, PLXNB3, CHD4, SLC8A2, PHF12, LETM2, HEXIM1, C1orf167, CTNNBIP1, INTS3, PDE6G, RPS15, TNFRSF25, GID4, PNMT, JMJD8, C3orf18, SUMO1, SLC68A1, GON4L, COQ4, SPOUT1, NSD3, MYO15A, GPSM1, B4GAT1, KLHL26, CSNK1G2, SLC25A45, MIEN1, RELA, RHOV, TAPBPL, TMEM150B, NR1H3, MYBPC3, ICAM4, LPAR5, CYB561D2, MMACHC, RPL18, FGF22, NME4, NOP53, AMN, CHADL, PAQR6, SUFU, MAZ, MAP1A, APOC4, PMF1-BGLAP, KIF1B, IFITM1, HSD17B14, SNCG, TMEM222, POLR2L, FLRT1, PRDX5, HSPE1, BPHL, ATP6V0A1, DNAJC5G, PRELID1, CIROP, TMEM25, PLIN3, CASC3, FAM167B, POLR3E, RPL13, CCDC51, RLN3, ATP6V1F, FCSK, TRUB2, HCN3, PFAS, APOA2, RTEL1, NAT16, HBM, PRR7, RPL3, KDM2A, PXN, GNG13, ACTN3, AP1G2, SAMD1, PLXNA3, AHDC1, C19orf53, PAPLN, TIMM50, FAM174C, RPS14, SLC29A2, IGDCC3, PEX39, NUFIP2, PIPOX, TMEM116, PRIM1, RIT1, LCN6, HSD17B1, INTS5, CCDC200, SLC44A2, RETSAT, FANCD2OS, RPP25, ELOVL3, NDUFS3, KLHL35, CAPN1, CDK10, TMCC2, ORAI1, TUT1, WDR18, VPS51, C16orf54, BCL2L12, SPATA24, RPS26, ASB16, CHTOP, CASKIN1, FAU, SRXN1, RHBDL3, MOB3A, RRAS, MARK2, CTPS2, H1-0, ANKRD13D, CIDEC, PRR30, FBXL16, SPATA32, RHOD, CAPN12, STARD10, ADM5, SOCS3, NDFIP1, RPUSD1, PROB1, ARHGAP23, TMEM161A, P3H3, CAPN11, GTPBP3, ANO8, ENO2, AMHR2, SLC25A44, HSPD1, ATAT1, KLHL36, ATP5MF-PTCD1, CKB, LTBR, PRDM12, PTPRH, THAP11, NKPD1, NCS1, DBN1, LSM1, SUPT6H, P4HB, SNAI3, HEATR5B, CD52, PRPF3, C17orf107, COMMD7, CDCA3, TEAD3, APOC1, OVOL3, MTA2, ZSWIM1, GLYR1, MZB1, TBKBP1, LRRC25, MKRN1, PTPN23, MBLAC1, PCDH1, RAPGEFL1, AKT1, GZMM, NACA, RHNO1, NUCB1, UBE2D2, SAC3D1, ESYT1, GRIN2D, GLIS2, ISG20L2, GNPDA1, QPCTL, R3HDM2, ELMOD3, RAPSN, PPP4C, GOLGA2, OPA3, PGAM1, GANAB, ZSWIM4, SLC34A1, COL7A1, CISH, ADM, HNRNPUL2, LZIC, TRIM28, RPL36, RHOA, SPRED3, ZNF296, C5AR1, AGBL5, DYNLT4, TCIRG1, RNF126, OSBPL7, INHBE, NFS1, PHB2, KHDC4, LCN10, RHOT2, STXBP1, ADGRB2, GRN, PLCB3, NLRP6, AP4M1, RPL10, ZDHHC5, SRRM3, SIT1, CA9, TTC24, TRAPPC3, RABAC1, ANKLE1, KAT5, EVA1B, TIGD3, ENG, CYP2S1, LEMD1, FGFR1, RPL35, AAAS, ACIN1, MAGEB17, B4GALNT4, ZNF764, AMIGO3, NHSL3, PPRC1, POLRMT, ADGRE5, RNASEH2A, EXOC7, DCST2, RIPK1, IKZF4, CACNG7, BAZ2A, ATP5MC1, NUCLEOLIN, FUZ, ITFG2, SERPINE1, SLC27A4, PREB, TAF12, STX12, UBXN2A, NR0B2, RSPH6A, SUMO2, GAL3ST4, GARIN1A, STRC, DNAJC14, PLEKHG2, TPM2, PITPNA, PLTP, JUNB, LAG3, AXIN1, CHPF, NCAPD2, ZFHX2, SSH3, RBMS2, IFITM2, PEA15, NPR1, TPI1, ROGDI, UBE2M, WFIKKN1, MARK3, CNPY4, GOLGA1, ABHD8, RHBDF1, GFAP, WDR38, FIS1, FLOT1, SEPTIN12, IQCN, RTF1, CLP1, RPL41, CRABP2, FLNC, NDUFS5, CPSF4, PPP1R13L, STAC3, RBM4, CCDC85B, NFE2, TBCB, LENEP, DPM2, PKN1, CCDC78, BRICD5, RAB25, C10orf62, HSD11B1L, DDIT4, NT5C, SEMA6B, SHBG, NEK8, RNF167, PDGFB, GALR2, TXLNG, UQCRHL, CD2BP2, APRT, HMCES, CAD, PLIN5, SCAI, IFFO1, TRMT1, MIGA2, HILPDA, BGLAP, KDELR1, ZGLP1, ARMC7, EXOSC1, CDC6, KCTD2, NPW, TRAF3, MAP4K2, NUTF2, SSBP4, SLC61A1, PKD1, CALML6, CIART, SEC24C, SLC27A5, PPP1R27, CDK5RAP3, TXLNA, CSKMT, DHDH, NRM, GCHFR, ERCC2, TEX52, SIX5, NAA80, TRAF7, CALR, FUT1, SOAT2, ZBTB8B, SLC12A9, TPST2, CKAP5, PRR13, YIF1B, NT5C3B, C11orf86, PEDS1, CCDC136, TMEM107, PSMD4, DDB2, URM1, FMC1, MAGOH, PAFAH1B3, ELL, VAMP2, CCL25, ANAPC11, PRRT2, ZNF384, CREB3L1, UBE2Z, CTSF, COPE, RAI1, SPINT2, FAM193A, ZNF281, TRIOBP, RAB11FIP1, PALM3, DVL2, MCL1, ALKBH5, BICDL2, FGF21, EFNA4, SLC3A2, C16orf86, CAMTA2, TSR1, NTN3, STX5, ORMDL2, SPTBN2, PLCD1, GRK6, BEST2, MNMIP1, TRIR, CRYBG2, TPTEP2-CSNK1E, CUEDC1, CYB5D2, NUDC, CREB3L4, ARL16, NMB, GFER, FOSL1, FBXL20, SP1, C2CD2L, ACHE, PLAU, ARFRP1, RNASEH2C, FBXO46, SEMA3B, RPL12, PPM1N, POLA2, PARD6A, ABCB8, PHLDB1, COX5A, WDTC1, TMEM179B, SLC25A42, RPL23, AVPR2, P3H4, CAMLG, ZNF385A, PKP3, DBP, CCNT1, COX6B2, SMARCC2, ZNF786, PTP4A2, ZBTB7B, GLMP, CBX5, PFKFB4, GPX4, GRB7, DAG1, CD248, MYL6B, ADCY6, MMP9, FIBP, RCOR1, SCAMP2, ZER1, CKS1B, FCER1G, DPP9, HNRNPL, NAIF1, C16orf96, STX1B, VILL, ROM1, DCDC2B, SMARCA4, RHBG, CD27, DOK3, TMEM63A, LDB1, SFN, ZGPAT, MRPL10, LARP1, PAIP2, LCN15, UQCC2, SF1, MAPK3, SYTL1, RPL13A, RPAP1, TIA1, ARF3, ARHGEF2, LARP7, DNAJC18, EML2, CAMKV, FAM50A, CDC37, TULP2, SPINT1, COPS7A, BCAR1, AK1, SRP9, PIP5K1A, NDST2, CCS, DNAJC17, CEND1, FZD7, CIMAP1C, USE1, BSCL2, UQCRC1, MAP3K6, IL34, CAMP, PPP2R5B, TULP3, ZNF425, TMED1, PDLIM7, PTCD1, DYNC2I2, TMEM59L, ATP1A3, RBCK1, KCNJ4, CNN2, KCMF1, SLC25A11, SEMA4G, SLC39A5, DDX19B, CYTH2, WASF2, BATF2, SNRPD2, TOP6BL, RAC3, FOXA3, CNPY3, ZDHHC24, CIRBP, SPHK2, CIZ1, ATP5MG, TMEM39B, L1TD1, VIT, BMF, PRDX2, ZNF768, RPLP0, CELSR3, AMDHD2, CSPG4, TNFRSF6B, SP2, BSG, TNFRSF13C, TMEM89, SERF2, QSOX2, PCLAF, VASP, OPN1SW, DNM2, SLC4A1, LENG1, SNF8, DDA1, HOGA1, RBP7, STRIT1, SMIM22, RPS8, NOLC1, HNRNPM, LTK, PDF, ANKRD2, SIPA1, RINT1, DCST1, THRAP3, HES2, POLR2I, NAA40, OST4, SSR4, FBN3, GABPB2, SNX32, S1PR5, CDK2, ADGRA2, FGFR4, KLHDC3, SGCA, PPP1R15A, SPATA25, ACAD10, APOF, CYP1A1, PPP1R12C, ICAM5, MRPL43, KLC4, NRN1L, CATSPER2, SCRN2, PC, ADAMTS4, ARHGDIG, FOXM1, LAGE3, DDHD2, SERPINB6, TSPAN1, TGOLN2, ZSWIM3, ERF, SH2B3, RAB13, TSLIG1, FUBP3, TLR9, ESPL1, CDKN2D, EXOSC10, YARS1, TGIF2, CASQ1, WDR82, MED19, HIGD1B, MSLN, ODF2, GPC2, FKBP11, CORO1A, RFX1, KISS1R, SLC25A39, RASGRP2, ARMC9, GIPC1, PRAM1, SRR, PCBP1, HAGHL, IL17C, EMD, C1orf56, TRNAU1AP, TUBB2B, GSK3A, KPTN, ZACN, DCP1A, TOM1L2, MRPL2, TNNI3, BAG5
